Paper: PMC5494110
Source: Rummagene, which extracts columns of genes from supplementary tables. Genes are given as human symbols even where the study used another organism, and not in the table's order.

Column: 1478606.f1.docx-0-A1BG
Caption: The information of supplementary materials are as follows: Supplementary table 1. List of proteins secreted by OE-MSCs. Supplementary table 2: Mouse and human target and control probes used in RT-qPCR
Genes (619): SEMG1, PSMB1, GSTO1, HSPA13, CACNA2D1, CCDC88C, LGMN, MTCL1, TAGLN2, P4HA1, VTN, CASP8, PLEC, RAB3B, TPM1, IGFBP4, FKBP1A, AGRN, PGLYRP2, CPQ, FLNC, DPYSL3, ADAM10, FLNA, PLSCR3, BTD, MMP10, COL6A1, ERO1B, SOD2, CUTA, CD59, IGFBP2, CANT1, MIF, ADAMTS13, FKBP9, MAN2A2, INPP5F, SPARCL1, MAN2B1, PGAM1, GSN, COL4A1, GNPTG, CST3, ATP5F1B, BASP1, FBLN5, B4GALT4, CLIC4, EPOR, COL11A2, PLOD2, CXCL2, SPP2, XYLT2, COL5A1, PPIA, HSPA4, HOOK3, NCSTN, SFRP2, CAMSAP2, CFAP54, CYCS, STC1, HLA-G, ALDOB, UBE2N, EDIL3, KRT34, THY1, CNTN1, DCN, MDH2, B2M, RAB3C, CXCL10, MMP11, B4GALT5, PSMA4, ABCA10, CLEC3B, VCP, MET, RGMB, AFM, EIF4A2, CCKAR, LUM, AKR1B1, APLP2, PROS1, RAB43, CTSL, PKM, VCAM1, HGFAC, RNPEPL1, PSMA1, ALCAM, SENP6, IQGAP1, MYH14, SEMG2, AOC3, PPP4R4, CHD9, CTBS, P3H1, SERPINI1, FSTL3, C1S, COL10A1, RECK, SEMA7A, TMEM132A, LNPEP, HLA-B, MFAP2, VAPA, TIMP4, VEGFC, ULBP2, FAP, VNN1, IGFBP7, PTPRM, CAPG, CD63, APP, PTPRF, WWC2, VAPB, DNAJB11, HPR, PXDN, OR5AC2, DIAPH1, MASTL, POTEJ, CTSB, RTF2, DAG1, COL4A3, PSME2, PSMA7, ZNF486, SERPINB6, CCN1, NEO1, CSPG4, MYL6, NID1, DST, PPIB, COL15A1, CRIM1, UBE3B, VASN, ADAMTS1, PLXNB2, VCL, SERPINA3, MATN3, LOXL1, ICAM1, TXNDC17, CBR3, ANGPTL4, YWHAZ, EZR, PSME1, VAT1, CXCL1, GPC1, BGN, SH3BGRL3, RNASET2, SEMA5A, ASTN2, COPE, NUP155, HEBP2, CD44, SIAE, NEFM, ACTN3, P4HB, NTN4, LDLR, TIMP1, NME3, RAB4B, B4GAT1, SERPINF2, GLG1, RAB12, RDX, APOM, PDIA6, PDGFRB, ROBO1, CD248, RAB39B, ITIH5, CFH, RCN3, FBLN2, PARK7, BAX, CDK5RAP2, COL4A2, TAOK1, YWHAH, CXCL3, ERAP2, RCN1, JAG1, MMP7, NUCB1, COL2A1, HLA-C, P3H4, VIT, KRT85, GAA, AHCY, MANBA, ANKRD30A, TLN2, KRT36, TSPOAP1, ADAM9, ITIH2, FBLN1, COMP, PAPPA, CTF1, COL16A1, PDCD1LG2, THBS4, FN1, SPARC, IDH1, DDAH2, TPM2, PSMB6, PVR, IL6, TUBA1B, LMAN2, INHBA, MMP2, PGAM2, TXN, CCN2, PRKG1, PSAP, SEMA4B, MTPN, PODN, CAPZB, LDHA, LDHB, HSPG2, B4GALT1, FAM3C, ADAM19, WNT5A, SLC3A2, RAB3A, CLEC11A, GLIPR2, NPC1, EFEMP2, P3H2, ARHGEF18, MAN2A1, SDC4, ITGAV, CBR1, SPEN, DDT, PRDX6, PLA2G15, CSTB, CLN5, NECTIN2, CD9, SERPINE2, FBN1, RGN, INA, HEXA, RTL9, PGM1, COL11A1, SERPINA7, ARPC1B, CACNG6, PDGFC, LAMC1, BRWD3, TRAP1, ADPRS, RAC1, PZP, ALDOA, HBE1, TIMP2, PCOLCE, CP, RNF135, DPYSL2, RAB10, THBS2, DLD, MXRA8, FSCN1, CHST14, EXT1, CXCL8, COL12A1, CALR, CFL1, F13A1, EEF2, COL6A2, QPCT, ENO3, LTBP3, LARP6, F5, TAGLN, PSMB9, PHOX2B, AGA, UBA52, ERP44, FSTL1, ENPP2, LOX, PDCD6IP, EFEMP1, PGLS, ADAMTSL1, CHST3, CLSTN3, APOA1, CLSTN1, GGH, GOT2, FBLN7, COL6A3, ICOSLG, RFX7, SERPINC1, ACTA2, SEC22B, SEZ6L2, PAM, LAMB2, TLN1, IL36G, GALNT5, CENPF, LDHAL6A, APOB, KRT18, CFL2, ITGBL1, TGFB1, GLA, MT1E, MDH1, PTPRK, ITGB1, GPI, C2, PTPRG, F9, PRNP, APOH, S100A11, FST, TPM3, P4HA2, CCDC80, RAB15, NME2, KRT86, COL5A2, KNG1, PPIC, MTUS2, RAB1A, FUCA1, PTGFRN, C9, CDH13, UBB, PSAT1, RAB40C, BST1, CAPZA1, EHD2, PLOD1, LAMB4, CNPY2, ADAMTS2, POTEE, AKR1A1, COL14A1, HSPA2, RAB14, SHBG, IPO5, PAMR1, YWHAB, PLTP, MRC2, PREP, FTH1, CAPZA2, HEXB, POSTN, PLXDC2, SACK1C, ACTR2, DBT, PTX3, DDAH1, SIL1, CXCL12, LGALS3BP, TFRC, PPT1, NRP1, PLG, RBP4, RAB1B, PGRMC2, TNC, ITGA3, LRMDA, MATN2, SNAP91, ACTN2, IMPA1, ACTN4, KRT33B, EFNB1, PRSS23, PCLO, LMAN1, IGFBP6, CRK, ZNF239, UBE2K, EMILIN1, MATN1, CALML5, CSRP1, CHID1, STC2, CTTNBP2, ASAH1, COL18A1, ARSA, UBA1, TPM4, AFP, TIE1, BPTF, THBS3, QSOX1, CDH2, DPP7, TNFAIP6, PFN1, COL3A1, RAB6A, HNRNPD, MST1, GBE1, KRT26, LXN, MEGF6, PRDX3, PSG5, CAND1, PGD, NEFL, JAG2, COTL1, LTF, MASP1, C5, HTRA1, PDIA3, PRDX4, CLIC1, GANAB, NUP133, MRPS30, JAM3, CAP1, ECM2, PSG4, AEBP1, CHD1L, GALNT6, C1RL, CRABP2, RAP1B, CHRDL1, LOXL3, CTSZ, ITIH1, TBL1X, C1QTNF3, HSP90B1, HLA-A, ENO2, RNASE4, GSTP1, YWHAQ, GM2A, ACTN1, BCAT1, ENOPH1, CLSTN2, COL4A5, S100A6, XXYLT1, UCHL1, HNRNPA1, SERPINA10, MAN1A1, ANPEP, ITGA5, TPP1, GREM1, S100A4, MYL3, ICA1L, COL9A1, RAB4A, RAB8B, XRCC5, EPDR1, POLR3B, RSU1, PCDH10, A2M, PLAT, THBS1, GALNT2, ARF1, SERPING1, DSTN, PSMB3, GMFB, PTK7, LGALS1, EXT2, DES, YWHAE, C1QTNF1, CPXM2, GNS, SCN5A, SELENOP, YWHAG, VCAN, B3GAT3, PKLR, C1R, SLIT3, CORO1C, MSN, PEBP1, SULF1, ALDOC, B3GNT9, TALDO1, RNH1, PIK3IP1, CYRIB, RAB33B, CLU, AMBP, MT3, TGFB2, PRPH, BBS7, CTSA, LTBP2, KRT74, PCMT1, PSMA5, CPE, ABHD14B, DKK3, PCDH7, ATRN, GC, RALGAPA2, ERAP1, C7, ADAMTS7, CKMT2, ARHGAP35, FBN2, C1QTNF5, CALU, ERO1A
